Paper: PMC8885165
Source: Rummagene, which extracts columns of genes from supplementary tables. Genes are given as human symbols even where the study used another organism, and not in the table's order.

Column: CB-002-D0CB00151A.nxml--Name
Caption: of reports that helicases are inhibited by G4 ligands, likely indirectly through DNA blockages (**Table 1**)  G4-helicases209,212,214,215BLMSgs1WRNRecQDHX36Pif1RTEL1FANCJDDX1XPD
Genes (7): DDX1, BLM, RTEL1, ERCC2, DHX36, WRN, BRIP1

Column: CB-002-D0CB00151A.nxml--Sensitising_genetic_change_knockout_knockdown
Caption: of reports that helicases are inhibited by G4 ligands, likely indirectly through DNA blockages (**Table 1**)  G4-helicases209,212,214,215BLMSgs1WRNRecQDHX36Pif1RTEL1FANCJDDX1XPD
Genes (8): ATM, PRKDC, ERCC4, ATRX, TDP2, ATR, RAD51, BRCA2
